Paper: PMC9482539
Gene lists read by software from the paper's tables and supplementary files (Rummagene). Names were converted to human gene symbols, whatever the organism studied; row order is not kept.

Column: DM2022-1724301.nxml--Gene
Caption: with hazard ratios (HR) >1 and lower 95% confidence intervals (CI) >1 (Figure 5(a), **Table 2**  Univariate Cox regression analysis of acetylation regulation genesHAT1HDAC1HDAC11HDAC2HDAC4HDAC5KAT7SIRT6SIRT7
Genes (9): SIRT7, SIRT6, HDAC2, HDAC5, KAT7, HAT1, HDAC11, HDAC1, HDAC4
